Paper: PMC8575900 (part 2 of 3)
Gene lists read by software from the paper's tables and supplementary files (Rummagene). Names were converted to human gene symbols, whatever the organism studied; row order is not kept.

Column: 41467_2021_26787_MOESM5_ESM.xlsx-STATIN_UP-Unnamed_4
Caption: Gene expression analysis in Huh7 cells cultured in 10% fetal bovine serum (FBS, control), 1**2**  Dataset 2
Genes (1855): A1BG, ABCB4, ABCC3, ABCC5, ABCC6, ABCD4, ABCG2, ABHD15, ABHD16A, ABHD6, ABTB1, ACADS, ACAT1, ACAT2, ACE, ACKR3, ACKR5, ACLY, ACOX1, ACOX2, ACSL3, ACSL5, ACSL6, ACSM2A, ACSM3, ACSS1, ACSS2, ACTA1, ACTR1B, ACVR1C, ACY1, ACY3, ADAM15, ADAM20, ADAMTS6, ADAMTS9, ADAMTSL3, ADCY1, ADCY5, ADCYAP1R1, ADGRD1, ADGRG1, ADGRG6, ADGRL4, ADH6, ADHFE1, ADIRF, ADK, ADM, ADSS1, AFF2, AGBL2, AGFG2, AGO4, AGPAT2, AGR2, AGT, AGTR1, AGXT, AHNAK, AHNAK2, AHSG, AICDA, AIFM1, AIFM3, AIP, AK5, AKAP3, AKR1A1, AKR1B10, AKR1C1, AKR1C2, ALDH1L1, ALDH2, ALDH4A1, ALDH6A1, ALDH9A1, ALDOC, AMDHD1, ANG, ANKRD27, ANKRD37, ANKRD9, ANKS4B, ANPEP, ANTXR2, ANXA13, ANXA6, AP1AR, AP1G2, AP1S1, APBA2, APBB3, APLN, APLP2, APOA1, APOA5, APOBEC3G, APOC1, APOC3, APOE, APOL6, APOM, AQP10, AQP3, ARB2A, ARG1, ARHGAP25, ARHGAP26, ARHGAP27, ARHGEF10L, ARHGEF12, ARHGEF16, ARHGEF2, ARHGEF4, ARHGEF5, ARHGEF9, ARL10, ARL11, ARL4D, ARL8A, ARPP21, ARRB1, ARSB, ASB12, ASB13, ASB4, ASGR1, ASGR2, ASL, ASPHD1, ASPRV1, ATE1, ATF3, ATG16L2, ATG2A, ATG2B, ATG9A, ATOSA, ATOSB, ATP10A, ATP13A2, ATP1B1, ATP2B2, ATP2B4, ATP6V0C, ATP6V0D2, ATP6V1G1, ATP9A, ATRN, ATXN3, ATXN7, AUH, AVP, AVPI1, B3GNT7, B4GALNT3, B4GALT1, B4GALT4, BACE1, BAG6, BAIAP2L1, BBS12, BCAN, BCKDHA, BCL2L13, BCL2L14, BHLHE40, BIN1, BIRC3, BIRC7, BKGD, BLOC1S3, BNIP3L, BOK, BORCS5, BPHL, BPIFB6, BRINP2, BRSK2, BSG, BTBD2, BTD, BTG1, BTG2, C11orf65, C11orf71, C12orf42, C14orf119, C17orf58, C1QTNF3, C1QTNF6, C1RL, C1orf56, C2, C2CD5, C2orf15, C2orf72, C3orf62, C6orf52, C6orf58, C8orf58, CA12, CA5A, CA8, CACFD1, CACNA2D4, CACNB4, CALCOCO1, CALM1, CALM3, CALML4, CALML5, CAMK1G, CAMK2A, CAMK2B, CAMLG, CAPG, CAPN12, CAPNS1, CAPS, CAPZA1, CARD10, CARD14, CATSPER3, CBLB, CC2D2A, CCDC12, CCDC124, CCDC146, CCDC18, CCDC183, CCDC198, CCDC28A, CCDC38, CCDC89, CCNDBP1, CCNG2, CCR2, CCS, CD247, CD300LB, CD38, CD3D, CD40, CD6, CD63, CD7, CD72, CD9, CDC42EP2, CDC42EP5, CDC50B, CDH9, CDHR2, CDK18, CDK5RAP3, CDKL3, CDKN1A, CDKN2B, CDKN2D, CDS1, CDS2, CEACAM1, CEACAM19, CELSR3, CEMP1, CEP104, CERT1, CES1, CETN2, CFAP157, CFAP206, CFAP263, CFAP74, CFAP91, CFD, CFDP1, CGN, CHCHD10, CHD2, CHD5, CHD7, CHIC1, CHMP1B, CHMP2A, CHRD, CHRNB2, CHST3, CIB1, CIB3, CIDEB, CIDEC, CIITA, CIMAP1A, CISH, CKB, CKLF, CLCN3, CLCN4, CLCN5, CLCN6, CLDN10, CLDN12, CLDN15, CLDN18, CLDN4, CLDND1, CLDND2, CLEC4D, CLEC4G, CLIC1, CLIC5, CLIP2, CLMN, CLN8, CLPP, CLRN3, CLSTN3, CLXN, CLYBL, CMBL, CNBD1, CNGA4, CNTN1, CNTN5, CNTNAP4, CNTROB, COA5, COBL, COL12A1, COL20A1, COL27A1, COL28A1, COL2A1, COL3A1, COL6A1, COL9A2, COMT, COPB1, COPS7A, COQ8A, COX14, COX6A1, COXFA4L3, CPD, CPEB2, CPLX1, CPLX2, CPN1, CPQ, CPT1A, CPXM1, CR1, CRADD, CRAT, CRBN, CREB3L3, CREB5, CREBRF, CRISPLD2, CRLS1, CRTAP, CRTC1, CRYL1, CRYM, CSF3R, CSH1, CSH2, CST8, CST9, CTDSP1, CTNND1, CTSE, CTSO, CXCL14, CXCR4, CYB561, CYB5D2, CYBA, CYP19A1, CYP26B1, CYP27B1, CYP2A6, CYP2D6, CYP3A43, CYP3A5, CYP4F11, CYP4F12, CYSLTR1, CYSLTR2, CYSTM1, CYTH1, CYTH2, CZIB, DAB2, DBT, DCAF4, DCAF8, DCN, DCP1A, DCTN2, DCTN6, DDA1, DDAH1, DDI2, DDIT4, DELE1, DENND5B, DEPP1, DEPTOR, DGKA, DGKE, DGKH, DHCR7, DHFR2, DHRS1, DHRS11, DHRS12, DHRSX, DIO2, DIP2C, DISP1, DISP2, DLK1, DLK2, DMBT1, DMD, DMP1, DMPK, DNAAF1, DNAH1, DNAJA4, DNAJB13, DNAJC12, DNAJC17, DNAJC19, DNAJC21, DNASE1L2, DNHD1, DNM3, DNPH1, DOCK10, DOCK6, DOCK8, DOK1, DPT, DPYSL3, DPYSL4, DRAM1, DRAXIN, DRC7, DRD2, DTD1, DTNA, DTNB, DTWD1, DUOX2, DUSP1, DUSP10, DUSP16, DUSP18, DUSP4, DUSP6, DUSP8, DVL3, DYNC1I1, DYNC1I2, DYNLT1, DYNLT5, E4F1, EBP, EBPL, ECHDC2, ECM1, EEF1A1, EFCAB13, EFHC1, EGLN2, EGR1, EHBP1L1, EHD1, EHD2, EIF1, EIF2AK1, EIF3F, EIF3K, EIF4A2, EIF4B, ELAPOR2, ELF3, ELL, ELL3, ELOVL1, EMP3, ENPP4, ENSA, ENTPD2, ENTPD5, EPB41L4B, EPCAM, EPCIP, EPG5, EPHA3, EPHA8, EPO, EPPK1, EPS15, EPS8L1, EPS8L2, EPS8L3, ERBB2, ERBB3, ERBB4, EREG, ERG28, ERLEC1, ERLIN1, ERLIN2, ERMARD, ERRFI1, ESCO1, ESPN, ESR1, ETFBKMT, ETFDH, ETFRF1, ETHE1, ETS2, ETV4, EVA1B, EXOC3, F11R, F12, F2RL2, F5, FABP1, FAM107A, FAM114A1, FAM13A, FAM151A, FAM162A, FAM174B, FAM20C, FAM219B, FAM221B, FAM234B, FAM24A, FAM3A, FANCC, FARP2, FASN, FAXDC2, FBXL14, FBXL15, FBXL20, FBXO17, FBXO2, FBXO32, FBXO7, FBXW4, FCGR2B, FCRL5, FCRLB, FDFT1, FDPS, FDX1, FER, FERMT1, FETUB, FEZ1, FEZF2, FGB, FGF18, FGF19, FGF8, FGG, FGGY, FHDC1, FHIP1B, FIS1, FKBP10, FKBP15, FKBP1B, FLT1, FLVCR1, FMO2, FMO5, FN1, FOSL2, FOXD1, FOXL1, FOXP3, FRMD3, FRMD4A, FSD1L, FST, FTCD, FTHL17, FUCA1, FUT2, FUT6, FYN, G6PC1, G6PD, GAB4, GABARAPL2, GABBR2, GABRA5, GABRG1, GABRG3, GAD2, GAL3ST1, GALE, GALK1, GALK2, GALM, GALNT14, GALNT16, GALNT5, GALNT7, GALT, GARIN5A, GARNL3, GATD3, GBE1, GBP3, GCGR, GCH1, GCNT3, GDA, GDF15, GDNF, GDPD5, GFI1B, GFPT1, GGA3, GGACT, GGPS1, GGT1, GGT7, GGTLC1, GHDC, GHSR, GJA5, GJB1, GK, GLE1, GLOD5, GLRX, GLS, GLT8D2, GLUD1, GLUL, GMDS, GNAZ, GNE, GNG4, GNPTAB, GNPTG, GOLGA2, GOLGA3, GOLGA8A, GOLGB1, GOLM1, GOSR1, GOT1, GP2, GPAT4, GPATCH2, GPD1, GPR157, GPR158, GPR176, GPR26, GPRC5C, GPT, GPX2, GRIA2, GRID1, GRK5, GRM2, GRN, GSAP, GSC, GSDMB, GSG1, GSTA1, GSTA4, GSTK1, GSTM3, GTF2B, GTPBP2, GUCY2C, H2BC21, H3-3B, H3C6, HADHA, HAGH, HAGHL, HAL, HAPLN3, HAPLN4, HAS3, HBP1, HCN3, HCST, HDAC11, HDAC5, HDAC6, HDDC3, HEATR5B, HECTD2, HECW1, HEMK2, HES6, HEXA, HGSNAT, HIC2, HIGD2A, HILPDA, HIP1R, HKDC1, HLA-B, HLA-DMA, HLA-E, HLF, HMCN2, HMGCL, HMGCR, HMGCS2, HMOX2, HNF4A, HNF4G, HOXA6, HOXD1, HPCAL1, HPGD, HPN, HPS6, HR, HRH4, HRK, HSD17B11, HSD17B7, HSD3B7, HSF5, HSPB1, HTR1E, HTRA3, HYPK, ICA1, ICAM3, ICAM4, IDI1, IFI16, IFNA1, IFNA21, IFT20, IFT27, IFT43, IFT88, IGBP1, IGF2R, IGFBP1, IGFBP6, IGL, IGSF1, IHH, IKZF2, IL19, IL22, IL23R, IL7R, IMMP2L, INF2, ING4, INO80B, INO80D, INPP1, INPP5D, INSIG1, INSRR, IP6K2, IRF2BPL, IRS2, IRS4, ISG20, ISOC2, ITFG1, ITFG2, ITGA11, ITGA8, ITIH1, ITIH3, ITIH4, IVNS1ABP, JMY, JPH3, JPH4, JRK, JUN, JUND, KALRN, KANK4, KAT6A, KAT6B, KAZALD1, KBTBD3, KCNA2, KCNE3, KCNF1, KCNG1, KCNH8, KCNJ12, KCNJ5, KCNRG, KCNS2, KCTD19, KCTD4, KCTD6, KDELR3, KDM3A, KDM4B, KDM4D, KDSR, KHNYN, KIAA0319L, KIDINS220, KIF16B, KIF1B, KIF5C, KIFAP3, KLC4, KLF11, KLF13, KLF2, KLF4, KLF5, KLF6, KLF9, KLHDC8B, KLHL22, KLHL24, KLHL28, KLHL9, KLK11, KLK12, KMT5B, KRT1, KRT15, KRT19, KRT37, KRT75, KRT81, KRTAP17-1, KRTAP4-8, LAD1, LAMA1, LAMA4, LAMTOR2, LAMTOR5, LASP1, LBP, LCAT, LCOR, LCT, LDLR, LDOC1, LEFTY1, LENG1, LEPR, LETM1, LFNG, LGALS2, LGALS3, LGALSL, LHX4, LIF, LILRA2, LIMS3, LINGO2, LIPA, LIPG, LMBR1L, LMBRD1, LMLN, LMNA, LMTK3, LNX1, LONP2, LOX, LPAR1, LPAR2, LPCAT4, LPIN1, LRP10, LRP5, LRP8, LRRC18, LRRC28, LRRC37A2, LRRC74A, LRRC75B, LRRC8E, LRRN2, LSP1, LSS, LTBP2, LTBP4, LTBR, LTO1, LY6G5C, LYG1, LYZ, LZTR1, MACROD1, MAF, MAFG, MAGEA12, MAGEB4, MAGED2, MALL, MAN1A2, MAN1C1, MAN2C1, MAP1B, MAP2K6, MAP3K6, MAP4, MAP6, MAPK3, MAPK7, MAPRE2, MARVELD1, MARVELD2, MARVELD3, MASP1, MASP2, MAST1, MBOAT7, MBP, MCF2L, MED15, MED23, MEDAG, MEF2A, MEGF8, MELTF, MEP1A, MFSD1, MFSD6, MGAT4A, MGLL, MGST3, MICAL1, MICALL2, MICOS13, MIF4GD, MIGA1, MKNK2, MKS1, MMAA, MMAB, MMP11, MMP15, MMP16, MMUT, MNT, MOAP1, MOBP, MOGAT2, MOSPD2, MPND, MPO, MPZL3, MROH2B, MRPL16, MRPS25, MRTFA, MSL1, MSRB2, MST1, MST1R, MT1E, MTHFR, MTMR11, MTMR8, MTSS1, MTTP, MTUS1, MUC13, MUC15, MUC3A, MUC3B, MUS81, MVK, MXD1, MXD4, MXI1, MXRA7, MYC, MYH3, MYH4, MYL4, MYLK, MYO10, MYO15B, MYO18A, MYO1A, MYO9A, MYORG, MYOZ3, MZF1, N4BP2L1, N4BP2L2, NACAD, NADSYN1, NAGPA, NAGS, NAPRT, NAT14, NAT2, NAT9, NATD1, NAV1, NBAS, NBEA, NCKIPSD, NCOA4, NDRG1, NDRG2, NEB, NECAB3, NEDD9, NEK6, NEXMIF, NFE2L1, NFKBID, NFYA, NGFR, NICN1, NINJ2, NIPAL3, NIPSNAP1, NIPSNAP3B, NIT1, NKAIN4, NKX3-2, NLGN2, NLK, NLRP1, NLRP8, NME3, NMUR1, NNMT, NOL6, NOP53, NOS1, NOS3, NOSTRIN, NOX1, NOXRED1, NPC1, NPC1L1, NPIPB7, NPTX2, NPVF, NPW, NQO1, NR0B1, NR0B2, NR1H3, NR1I2, NR2F2, NR4A2, NRBP2, NRL, NRP2, NSD3, NSDHL, NSG1, NT5E, NUDT17, NXPE1, NXT2, NYNRIN, OAS1, OAT, OBP2A, OBSL1, OCEL1, OFD1, OLFM2, OPN1SW, OPTN, OR1C1, OR2C1, OR3A3, OR4D2, OR51B4, OR51B5, OR5J2, ORAI2, ORAI3, ORMDL3, OSBPL7, OTUB2, OXLD1, OXSM, P2RX4, P2RX5, P4HTM, PAG1, PAIP2, PAK1, PALM, PAOX, PAPPA, PAPSS2, PAQR8, PARM1, PARP10, PARP12, PARP6, PARVB, PAX3, PBX1, PBXIP1, PCK2, PCNX2, PCOLCE, PCSK1N, PCSK6, PCSK9, PCYOX1L, PCYT1B, PDCD10, PDCD4, PDE4C, PDE6C, PDGFA, PDGFB, PDHA2, PDHB, PDIA5, PDK2, PDLIM2, PDLIM4, PDPK1, PDZD2, PEAK1, PECAM1, PERP, PEX11A, PEX11G, PEX16, PEX19, PEX5L, PEX6, PFKFB4, PFKL, PFKM, PGAP1, PGC, PGF, PGLYRP2, PGM2L1, PGPEP1, PHAF1, PHF14, PHLDB1, PHYKPL, PIEZO2, PIGF, PIGM, PIGO, PIGP, PIGV, PIGZ, PIK3C3, PIK3IP1, PILRA, PINK1, PIP4K2C, PIP5K1A, PKLR, PLA2G12B, PLAAT3, PLAAT4, PLAC8, PLB1, PLCB1, PLCXD1, PLD1, PLEKHA1, PLEKHG2, PLEKHG6, PLEKHM1, PLEKHO2, PLG, PLN, PLSCR3, PLSCR4, PLXDC1, PLXNA2, PMEPA1, PMM1, PMP2, PNPLA3, PNPLA4, PNPLA8, PNPO, PNRC1, POLD4, POLR1H, POLR2H, POLR3A, POR, PPARA, PPARD, PPARG, PPAT, PPFIA3, PPFIBP2, PPID, PPM1H, PPP1R14A, PPP1R15A, PPP1R16A, PPP1R36, PPP1R3A, PPP1R3B, PPP1R3C, PPP1R3E, PPP2R5A, PRAP1, PRDM2, PRDX5, PRKAG2, PRKAR1A, PRKCD, PRKDC, PRND, PRODH, PROZ, PRPH2, PRR13, PRR15, PRR15L, PRR29, PRSS1, PRSS21, PRSS3, PRUNE2, PSG3, PSMG1, PTCH1, PTGDR2, PTGIS, PTGR1, PTPRH, PTPRS, PTPRT, PXDC1, PYCARD, PYM1, QRFPR, QSOX1, RAB11FIP1, RAB29, RAB30, RAB37, RAB40B, RAB40C, RAB4B, RAB6B, RABAC1, RABGAP1L, RAE1, RALGAPA1, RALGDS, RALGPS2, RARA, RASD1, RASGEF1A, RASGRP2, RASIP1, RASL10A, RASSF6, RBBP9, RBKS, RBM24, RBM33, RBM39, RBM47, RBMS1, RBP2, RBP5, RCAN3, RDH10, RDX, RECK, REEP1, REEP6, RETREG1, RETREG2, RETSAT, RFFL, RFLNB, RFX1, RFX5, RGCC, RGP1, RGS10, RGS16, RGS20, RGS7, RHBDD1, RHCG, RHO, RHOA, RHOB, RHOC, RHOU, RHOV, RICTOR, RIMS1, RIN1, RIOK2, RIOK3, RMDN1, RNASE11, RNASE4, RNASEH2B, RNF103, RNF114, RNF13, RNF139, RNF170, RNF181, RNF187, RNF19A, RNF215, RNF39, RNF7, RNLS, RPGRIP1, RPL10, RPL13A, RPL22, RPL28, RPS6KA2, RPS6KA5, RREB1, RRP12, RTL8C, RUNX1T1, S100A11, S100A13, S100A6, S100A9, S100P, SACK1C, SALL2, SAMD10, SAMD9L, SAP18, SARDH, SAT1, SATB1, SBF2, SC5D, SCAMP2, SCCPDH, SCD, SCN10A, SCN1B, SCN4B, SCNN1A, SCP2, SCRN2, SCTR, SCUBE3, SCYL3, SDF4, SDK2, SDR39U1, SEC31B, SELENOI, SELENOS, SEMA3G, SEMA4B, SEMA4C, SEMA4F, SEMA4G, SEMA5B, SEMA6D, SEPSECS, SERGEF, SERHL2, SERINC3, SERPINB1, SERPINB11, SERPINB6, SERPINC1, SERPIND1, SERPINE1, SERPINF1, SERPING1, SERTAD4, SESN2, SEZ6L2, SFI1, SFN, SFT2D1, SFXN3, SGK2, SH2D1A, SH2D3A, SH3BP5L, SH3GLB1, SH3TC1, SHANK2, SHC2, SHD, SHE, SHFL, SHH, SHISA5, SHLD2, SHOX2, SHROOM1, SIAE, SIDT2, SIGIRR, SIMC1, SIRPA, SIRPD, SIRT5, SLC10A1, SLC12A7, SLC13A5, SLC15A1, SLC16A10, SLC16A3, SLC17A3, SLC17A4, SLC17A5, SLC17A7, SLC17A9, SLC22A23, SLC22A25, SLC22A9, SLC23A2, SLC24A1, SLC25A27, SLC25A42, SLC2A12, SLC2A13, SLC2A8, SLC35B4, SLC35D2, SLC38A2, SLC38A9, SLC39A11, SLC39A13, SLC39A5, SLC39A8, SLC43A2, SLC44A1, SLC46A1, SLC51A, SLC5A5, SLC66A2, SLC6A12, SLC6A15, SLC6A19, SLC6A4, SLC6A8, SLC75A1, SLC7A13, SLC7A2, SLC8A3, SLC9D1, SLCO1B1, SLCO1B3, SLCO2B1, SLCO3A1, SLITRK6, SMDT1, SMG6, SMG9, SMOC1, SMPDL3B, SMURF1, SNED1, SNORC, SNTB2, SNU13, SNUPN, SOAT2, SOFU1, SOHLH1, SORBS1, SORCS2, SORL1, SOX13, SOX17, SP110, SPACA9, SPAG4, SPAG7, SPATA17, SPATA2L, SPATA6L, SPIB, SPIDR, SPIRE1, SPIRE2, SPOCD1, SPOCK2, SPON2, SPRY4, SPSB3, SPTBN4, SPTLC2, SPTSSA, SQLE, SREBF2, SREK1IP1, SRI, SRSF11, SRSF8, ST3GAL2, ST6GALNAC6, ST7L, STAP2, STARD10, STARD4, STAT6, STBD1, STON2, STPG2, STX11, STX12, STX7, STX8, SULT1A1, SULT1A2, SULT1C2, SUOX, SUSD2, SV2B, SVIP, SYDE1, SYF2, SYNE4, SYNGR3, SYT1, SYT11, SYT17, SYT7, TACC1, TACSTD2, TADA3, TAF1, TAF10, TAL1, TANC1, TAOK2, TAS2R4, TBC1D17, TBC1D22B, TBC1D25, TBC1D30, TBCB, TBX10, TBX3, TC2N, TCAF2, TCEA2, TCEAL8, TCF21, TCF25, TCIRG1, TCN1, TCTA, TDRD10, TDRD6, TECPR1, TECTB, TEF, TEP1, TERF2, TESC, TESK1, TEX47, TFCP2L1, TFE3, TFEB, TFF1, TFPI, TFR2, TFRC, TGDS, TGFB2, TGM2, THADA, THBS3, THNSL1, THRB, THSD4, TIMM10B, TIMM13, TIMP1, TIMP3, TIPE2, TIRAP, TJP3, TK2, TLR10, TLR2, TM2D1, TM4SF1, TM6SF2, TM7SF2, TM9SF3, TMBIM4, TMBIM6, TMC5, TMEM106A, TMEM127, TMEM129, TMEM132A, TMEM140, TMEM144, TMEM14A, TMEM150A, TMEM176A, TMEM176B, TMEM178A, TMEM186, TMEM187, TMEM219, TMEM220, TMEM225, TMEM229B, TMEM256, TMEM43, TMEM44, TMEM45B, TMEM50A, TMEM52, TMEM53, TMEM59, TMEM63C, TMEM87A, TMEM88, TMEM8B, TMEM94, TMEM9B, TNFRSF10D, TNFRSF14, TNFRSF1A, TNFRSF25, TNFSF10, TNNC2, TNNT1, TOB1, TOLLIP, TP53AIP1, TP53I3, TP53INP2, TP53TG5, TPCN1, TPGS2, TPK1, TPP1, TRADD, TRAF3IP2, TRAK1, TRAPPC14, TRAPPC6A, TRARG1, TREM2, TRIB1, TRIM14, TRIM15, TRIM29, TRIM31, TRIM47, TRIM66, TRIM67, TRIM7, TRIOBP, TRIP10, TRIQK, TRPM3, TRPM4, TSC22D1, TSC22D3, TSEN34, TSG101, TSGA10, TSHZ3, TSLP, TSPAN12, TSPAN14, TSPAN3, TSPAN31, TSPAN8, TSPYL2, TST, TTC23, TTC28, TTC32, TTC39B, TTC9, TTLL3, TUBA1A, TUBAL3, TUBG2, TUT7, TVP23A, TXK, TXN2, TXNDC8, TXNIP, TYMP, U2AF1L4, UBASH3B, UBE2L6, UBN2, UFC1, UGT2B15, UGT2B28, ULK1, ULK4, UNC13B, UNC80, UQCR10, URI1, UROD, USH1C, USP21, USP27X, USP43, USP44, USP54, UTP14A, UXT, VAMP8, VASH1, VAT1, VAV2, VCAN, VEGFA, VILL, VPS13A, VPS13B, VPS28, VSTM1, VTI1A, VWA5B1, VWA5B2, WASHC3, WBP2, WDR1, WDR37, WDR45, WDR48, WDR59, WDTC1, WFDC9, WFIKKN2, WIPI1, WIPI2, WNK2, WNK4, WNT10A, WNT6, WWTR1, XCL1, XDH, YBEY, YIF1A, YIF1B, YIPF2, YLPM1, YPEL2, YPEL3, YPEL5, YWHAH, ZBTB21, ZBTB42, ZBTB46, ZBTB5, ZBTB6, ZC3H6, ZC3HAV1, ZCCHC13, ZCCHC24, ZCWPW1, ZDHHC1, ZDHHC11, ZFHX3, ZFP28, ZFP36, ZFP90, ZFPL1, ZFYVE1, ZFYVE28, ZG16, ZHX2, ZIC2, ZKSCAN1, ZMYM6, ZNF148, ZNF16, ZNF189, ZNF208, ZNF214, ZNF226, ZNF337, ZNF33A, ZNF358, ZNF414, ZNF423, ZNF428, ZNF44, ZNF462, ZNF485, ZNF513, ZNF548, ZNF57, ZNF575, ZNF599, ZNF626, ZNF641, ZNF688, ZNF703, ZNF783, ZNF792, ZNF800, ZNF805, ZNF830, ZNF84, ZNF91, ZNF92, ZNG1A, ZNHIT3, ZNRF1, ZSWIM5, ZSWIM8

Column: 41467_2021_26787_MOESM5_ESM.xlsx-STATIN_DOWN-Gene_Symbol
Caption: Gene expression analysis in Huh7 cells cultured in 10% fetal bovine serum (FBS, control), 1**2**  Dataset 2
Genes (2048): AARSD1, AASS, AATF, ABCA1, ABCC4, ABCD3, ABCE1, ABHD12, ABHD2, ABI2, ABLIM1, ABRAXAS2, ACAD11, ACAD9, ACADL, ACER3, ACOT12, ACRBP, ACSS3, ACTB, ACTG1, ACTR2, ADAM18, ADAMTS12, ADAMTS3, ADARB1, ADCY9, ADD1, ADGRA3, ADNP2, AEN, AFF3, AFG2A, AFM, AGBL3, AGO1, AHCTF1, AHNAK, AHSA1, AIDA, AIFM2, AJUBA, AK3, AKAP12, AKAP6, AKAP8, AKIRIN1, AKR1C2, AKR1D1, ALDH18A1, ALDH1B1, ALDH3A2, ALDH5A1, ALDH8A1, ALG10B, ALG8, ALKBH1, ALKBH8, ALOX5, ALS2, ALYREF, AMD1, AMDHD2, AMOTL2, ANAPC1, ANAPC4, ANAPC5, ANAPC7, ANGPTL3, ANKLE2, ANKRD13C, ANKRD18A, ANKRD26, ANKRD34C, ANKRD40, ANKRD55, ANKRD6, ANLN, ANP32A, ANXA10, ANXA2, ANXA3, AOPEP, AP1M2, AP1S3, AP3D1, AP4S1, APOL3, AQP1, AQP11, AQP4, AR, ARFGEF1, ARHGAP17, ARHGAP19, ARHGAP24, ARHGAP29, ARHGEF18, ARHGEF26, ARHGEF3, ARHGEF39, ARID3B, ARID5B, ARIH2, ARK2N, ARL13B, ARL6, ARL8B, ARMC10, ARMC8, ARMCX4, ARPC5L, ARSJ, ARSL, ART3, ART4, ART5, AS3MT, ASAH1, ASAP2, ASB9, ASF1A, ASF1B, ASNS, ASPM, ASXL1, ATAD2, ATAD3A, ATF5, ATF7IP2, ATG12, ATIC, ATL3, ATP10D, ATP11B, ATP1B3, ATP9B, ATPAF2, ATXN2L, AUNIP, AURKA, AURKB, AUTS2, B3GALNT1, B3GAT3, B4GALNT1, B4GALNT2, B4GALT3, B9D2, BAG4, BAG5, BAMBI, BARD1, BAZ1B, BBOX1, BBS9, BBX, BCAT1, BCCIP, BCL11A, BCL2L1, BCL2L11, BCL7A, BCOR, BEND3, BEX3, BHMT2, BIK, BIRC5, BLM, BLMH, BLTP3B, BLVRA, BMAL2, BMI1, BMP2, BOD1, BPNT2, BRCA1, BRCA2, BRD4, BRD7, BRD8, BRF1, BRI3BP, BTBD6, BTN3A3, BUB1, BUB1B, BUB3, C12orf75, C14orf132, C15orf40, C17orf100, C18orf54, C1GALT1, C1S, C1orf198, C1orf226, C2CD3, C2orf68, C5orf24, C7, CA3, CAB39, CABLES2, CACTIN, CACUL1, CACYBP, CAD, CADM1, CADPS2, CALD1, CALR, CAND2, CAP2, CAPRIN2, CARD16, CARD9, CARHSP1, CARNMT1, CASK, CASP2, CASP3, CASP6, CASP8AP2, CASZ1, CAVIN2, CBFB, CBL, CBX1, CBX2, CBX3, CBX5, CBX6, CCDC137, CCDC138, CCDC14, CCDC141, CCDC15, CCDC150, CCDC167, CCDC18, CCDC198, CCDC34, CCDC54, CCDC57, CCDC77, CCDC80, CCDC86, CCDC88A, CCDC93, CCHCR1, CCN1, CCN2, CCNA2, CCNB1, CCNB2, CCNB3, CCND3, CCNE1, CCNE2, CCNF, CCNI, CCR1, CCSAP, CCT2, CCT4, CCT5, CCT6A, CCT8, CD209, CD300LF, CD320, CD36, CD59, CD79B, CD83, CDADC1, CDAN1, CDC20, CDC25A, CDC25B, CDC25C, CDC37L1, CDC40, CDC42SE1, CDC45, CDC6, CDC7, CDCA2, CDCA3, CDCA4, CDCA5, CDCA7, CDCA7L, CDCA8, CDH2, CDH24, CDH6, CDHR1, CDK12, CDK14, CDK17, CDK2, CDK20, CDK2AP1, CDK4, CDK5RAP1, CDK5RAP2, CDK6, CDKN2C, CDKN3, CDT1, CDYL, CEMIP2, CENPA, CENPE, CENPF, CENPI, CENPK, CENPL, CENPM, CENPN, CENPO, CENPU, CENPW, CEP128, CEP135, CEP152, CEP43, CEP55, CEP57, CEP68, CEP72, CEP76, CEP78, CEP85, CERS2, CFAP20, CFAP410, CFAP74, CFI, CFLAR, CGGBP1, CHAC2, CHAF1A, CHD7, CHEK1, CHEK2, CHERP, CHKA, CHLSN, CHML, CHN1, CHRAC1, CHST12, CHST15, CHST3, CHST9, CHTF18, CIP2A, CIPC, CIZ1, CKAP2, CKAP2L, CKAP5, CKS1B, CKS2, CLCC1, CLCN4, CLDN1, CLEC2B, CLGN, CLIC4, CLIC6, CLN6, CLTB, CNN2, CNOT10, CNOT3, CNOT9, CNP, CNPY2, CNST, COA1, COCH, COL12A1, COL14A1, COL1A2, COL4A6, COL5A2, COMMD2, COPS3, COPS8, COQ3, COTL1, CPA6, CPAP, CPED1, CPM, CPNE6, CPSF2, CREB1, CREBL2, CRELD2, CRIM1, CRYBG2, CRYBG3, CSE1L, CSNK1A1, CSNK2A2, CSPG5, CSPP1, CSRP1, CSRP2, CSTF2, CSTF3, CTBP2, CTDSP2, CTNNAL1, CTNND2, CTPS1, CTPS2, CTR9, CTSB, CTSC, CTSH, CTSV, CTU2, CUL2, CWF19L2, CX3CL1, CXCL1, CXCL10, CXCL16, CXCL2, CXCL3, CXCL5, CXCL6, CXCL8, CXXC5, CYB5R5, CYFIP2, CYP26A1, DACH1, DACT2, DAZAP1, DBF4, DBF4B, DBN1, DBR1, DCAF1, DCAF16, DCBLD1, DCLRE1A, DCP2, DCUN1D1, DDI2, DDIAS, DDX11, DDX20, DDX23, DDX27, DDX39A, DDX41, DDX42, DDX46, DDX50, DDX52, DDX55, DEF8, DEK, DEPDC1, DEPDC1B, DFFA, DGCR8, DHFR, DHFR2, DHX15, DHX33, DHX37, DHX57, DHX9, DIAPH1, DIAPH3, DIS3L, DKC1, DKK1, DLC1, DLGAP5, DNA2, DNAH6, DNAI1, DNAJA1, DNAJB1, DNAJB6, DNAJC25, DNAJC5B, DNAJC8, DNAJC9, DNAL1, DNM2, DNMT3B, DNPEP, DNTTIP2, DOCK1, DOCK4, DPAGT1, DPP4, DPP7, DPP9, DSCC1, DSE, DSEL, DSN1, DSTYK, DTL, DTNA, DTX3, DTX4, DTYMK, DUS4L, DUSP3, DUT, DYNC2I2, DYNLL1, DZANK1, DZIP1L, E2F2, E2F6, E2F7, E2F8, EBNA1BP2, ECT2, EDIL3, EDN1, EDNRB, EDRF1, EED, EEF1E1, EEIG1, EFCAB6, EFEMP1, EGLN1, EHMT2, EIF1AD, EIF2B3, EIF3J, EIF4EBP1, EIF4EBP2, EIF4G2, EIF5, ELAVL1, ELK3, EMC8, EME1, EML1, EML6, EMP1, ENAH, ENC1, ENOPH1, ENOSF1, ENPP2, ENTPD7, EPHA2, EPRS1, EPS15L1, ERCC6L, ERGIC2, ERI1, ETF1, EXO1, EXOC6, EXOSC2, EXOSC3, EXOSC8, EXOSC9, EZH2, FAF1, FAHD2A, FAM107B, FAM111A, FAM111B, FAM135A, FAM13B, FAM169A, FAM186B, FAM204A, FAM20A, FAM241B, FAM3B, FAM53B, FAM76B, FAM89A, FANCA, FANCD2, FANCG, FANCI, FANCL, FANCM, FARP1, FARSB, FAT1, FBLN5, FBRS, FBXL18, FBXO11, FBXO28, FBXO45, FBXO5, FBXW11, FBXW12, FBXW2, FECH, FEN1, FERMT2, FERRY3, FGD6, FGF1, FGF12, FGFR1, FGL1, FH, FHL2, FHOD3, FIBIN, FIGN, FIGNL1, FILIP1L, FIRRM, FKBP4, FKBP5, FKRP, FLNA, FLNB, FLNC, FLRT2, FOLH1, FOLR1, FOXA1, FOXM1, FOXP3, FOXRED1, FRAS1, FRMD4A, FRMD8, FRMPD1, FRS2, FRY, FSTL1, FSTL3, FUBP1, FUS, FUT8, FXN, FXR1, FYB2, FZD5, FZD7, FZD8, G2E3, G3BP1, GABPB1, GABRB1, GAL, GALNT1, GALR3, GART, GAS2L1, GATA4, GATAD2A, GBP1, GCFC2, GDE1, GDF11, GDI2, GEMIN4, GEMIN5, GEMIN6, GEN1, GET3, GET4, GFM2, GFRA1, GGA2, GGCT, GINS1, GINS2, GINS3, GINS4, GJA1, GJC1, GKAP1, GLCCI1, GLDC, GLIPR1, GLIS3, GLMN, GLRX5, GM2A, GMNN, GMPS, GNL2, GNL3, GNL3L, GNRHR, GOSR2, GPATCH4, GPBP1, GPC3, GPC6, GPHRA, GPN1, GPN3, GPR107, GPR19, GPR39, GPRC5B, GPX1, GPX8, GRB14, GREB1, GRID1, GRK3, GRK6, GRWD1, GSK3B, GSR, GSTCD, GSTM3, GTF2A1, GTF2H1, GTF2H3, GTF3C2, GTF3C3, GTF3C4, GTPBP4, GTSE1, GYG2, H2AC17, H2AX, H2AZ1, H2AZ2, H2BC9, H4C3, H4C8, HABP2, HAS2, HAUS2, HAUS3, HAUS5, HAUS6, HAUS8, HDAC2, HDAC7, HDAC9, HDGFL3, HDLBP, HEATR1, HEATR3, HECTD2, HEG1, HELLS, HESX1, HEXIM1, HGD, HHEX, HIF1A, HJURP, HK3, HLA-DPA1, HMGA1, HMGA2, HMGB1, HMGB2, HMGB3, HMGN1, HMGN2, HMMR, HMOX1, HNF1A, HNF1B, HNRNPA1L2, HNRNPA2B1, HNRNPAB, HNRNPC, HNRNPD, HNRNPH3, HNRNPLL, HNRNPM, HNRNPU, HOMER1, HOXA10, HOXA3, HOXA9, HOXB9, HP1BP3, HPF1, HPS4, HRG, HROB, HS6ST1, HS6ST2, HSD17B12, HSD17B14, HSD17B2, HSDL2, HSP90AA1, HSP90B1, HSPA14, HSPA1A, HSPA2, HSPA4, HSPA4L, HSPA5, HSPA8, HSPA9, HSPB8, HSPD1, HSPH1, HUNK, HYCC1, HYI, HYLS1, IARS1, ICA1L, ICAM1, ICMT, ID1, ID2, ID3, IDE, IDH2, IER3, IER5, IER5L, IFFO2, IFIT1, IFRD1, IFT25, IGDCC3, IGF2BP1, IGF2BP3, IGFBP3, IKZF1, IL13RA1, IL18, IL21R, IL2RB, ILF2, ILF3, IMMP1L, INAVA, INF2, ING3, INHBE, INPP4A, INTS15, IP6K1, IPO4, IPO5, IPO9, IQCB1, IQCK, IQGAP3, IRAG1, IRAG2, IRS1, IRX3, ITGAE, ITGB3, ITGB3BP, ITPRIP, ITSN1, JADE1, JAG1, JAK1, JAK2, JAKMIP2, JCAD, JDP2, JMJD4, JMJD8, JPT1, KANSL1, KATNA1, KATNAL1, KATNBL1, KBTBD4, KBTBD6, KCMF1, KCNIP3, KCTD9, KDM1A, KHSRP, KIAA1549, KIAA1958, KICS2, KIF11, KIF14, KIF15, KIF18A, KIF18B, KIF1B, KIF20A, KIF22, KIF23, KIF2C, KIF4A, KITLG, KLC1, KLF16, KLHL13, KLHL17, KLHL20, KLHL21, KLHL23, KLHL5, KLHL7, KMT5A, KNG1, KNL1, KNSTRN, KNTC1, KPNA2, KPNA4, KPNB1, KPTN, KRT18, KRT19, KRT8, KYAT1, L3HYPDH, L3MBTL4, LACTB2, LAMB1, LAMC1, LARP6, LARS1, LAS1L, LATS2, LCA5, LDHB, LGALS8, LIFR, LIG1, LIMA1, LIMD1, LIMK2, LIN7A, LMCD1, LMNB2, LMO3, LOXL4, LRIG1, LRP4, LRR1, LRRC34, LRRC41, LRRC59, LRRC75B, LRRC8D, LSG1, LSM12, LSM2, LSM3, LSM4, LSM6, LSM7, LTAP1, LTO1, LUM, LYAR, LYN, LYPD1, LYPD6, LYPD6B, LYSMD2, LYST, MACF1, MACROH2A2, MAD2L1, MAGOHB, MAL2, MALT1, MAML1, MAML2, MAP2K6, MAP3K1, MAP3K20, MAP3K4, MAP3K7, MAP3K8, MAP3K9, MAP4K4, MAPK1, MAPK9, MAT2A, MATR3, MBD2, MBD4, MBNL1, MCAM, MCC, MCM10, MCM2, MCM3, MCM4, MCM5, MCM6, MCM7, MCM8, MCM9, MCMBP, MCOLN3, MDC1, MDFIC, MDN1, ME2, MECOM, MED20, MED21, MED30, MEF2C, MEGF11, MELK, MERTK, METAP2, METTL21A, METTL4, MEX3A, MFF, MFHAS1, MFN2, MGME1, MIA2, MICAL2, MID1, MIDEAS, MIER1, MIER3, MIOS, MIPEP, MIS18A, MIS18BP1, MKI67, MKLN1, MLLT1, MMD, MND1, MNS1, MOB1A, MOB3B, MOCS1, MOCS2, MORC4, MORN1, MPHOSPH6, MPP1, MPPE1, MRE11, MRM2, MRO, MRPL20, MRPL30, MRPL35, MRPL37, MRPL50, MRPL9, MRPS10, MRPS11, MRPS16, MRPS6, MRPS9, MRTO4, MSANTD3, MSANTD4, MSH6, MSI2, MSL1, MSRB3, MTA2, MTBP, MTCL1, MTCP1, MTDH, MTERF3, MTF2, MTFP1, MTFR2, MTHFD1, MTHFD1L, MTHFD2L, MTMR1, MTRR, MTX3, MVB12B, MYB, MYBL2, MYCBP2, MYCN, MYEF2, MYL9, MYLIP, MYO6, MYO7A, MYOF, MZT1, NAA16, NAA25, NAA35, NAA40, NAA50, NABP1, NADK2, NANP, NANS, NAPA, NASP, NAT10, NAV1, NBN, NCAPD2, NCAPD3, NCAPG, NCAPG2, NCAPH, NCAPH2, NCBP1, NCF2, NCK2, NCOA7, NDC1, NDE1, NDRG4, NDUFAF6, NDUFAF8, NDUFB1, NDUFB8, NDUFC2, NEDD4L, NEIL3, NEMP1, NEURL3, NEXN, NF1, NF2, NFAT5, NFATC2, NFATC2IP, NFE2L3, NFIA, NFIB, NFKB1, NFKBIA, NFYB, NGRN, NHLRC3, NIFK, NIPA1, NLE1, NME4, NMT1, NNMT, NOC4L, NOL11, NOL9, NOLC1, NOP14, NOP2, NOP56, NOP58, NOP9, NOTCH2, NPAT, NPFFR2, NPNT, NPPB, NR3C1, NR5A2, NRF1, NRM, NRP1, NRXN1, NSD2, NT5DC3, NTS, NUAK1, NUB1, NUCKS1, NUDCD1, NUDT1, NUDT15, NUDT4, NUDT7, NUF2, NUFIP1, NUP107, NUP153, NUP205, NUP210, NUP214, NUP35, NUP37, NUP43, NUP50, NUP54, NUP58, NUP62, NUP93, NUP98, NUSAP1, NXN, NXT1, ODAM, OGFOD1, OIP5, OLA1, OLFML3, OPN3, OPRPN, ORC1, ORC3, ORC5, ORMDL1, OSBPL3, OSBPL6, OSR2, OSTM1, OTC, PA2G4, PABIR2, PACRGL, PACS1, PAICS, PAK1IP1, PALLD, PALM2AKAP2, PALMD, PALS1, PARP1, PARP2, PARPBP, PARVB, PATL1, PAWR, PAXBP1, PAXX, PBK, PCBP2, PCDH20, PCDHB3, PCDHB6, PCGF3, PCGF5, PCLAF, PCM1, PCNA, PDE12, PDE4B, PDE4C, PDE4D, PDE7A, PDE9A, PDGFC, PDIA4, PDIA6, PDRG1, PDS5A, PDXK, PDZD8, PDZK1, PEA15, PELO, PELP1, PER2, PFAS, PFKFB3, PFN2, PGCKA1, PGP, PGRMC1, PHACTR2, PHF10, PHF19, PHF20, PHF20L1, PHGDH, PHLDB2, PHTF2, PI3, PIAS2, PICALM, PID1, PIEZO1, PIEZO2, PIF1, PIM2, PIM3, PIMREG, PIP4K2A, PITHD1, PITX1, PKMYT1, PKN3, PKP2, PKP4, PLA2G15, PLAGL2, PLAUR, PLCL2, PLEKHB2, PLEKHH2, PLEKHO1, PLK1, PLK2, PLK4, PLOD1, PLRG1, PMAIP1, PNKD, PNN, PNO1, POC1A, POC5, POGK, POGLUT3, POLA1, POLA2, POLD1, POLD3, POLE, POLE2, POLE3, POLH, POLQ, POLR2D, POLR2J2, POLR3K, POMGNT2, PON1, POP1, POP7, POPDC3, POU2AF1, POU2F1, POU6F1, PPARGC1A, PPAT, PPHLN1, PPIA, PPID, PPIL1, PPM1G, PPM1H, PPP1R14B, PPP1R18, PPP1R21, PPP1R37, PPP2R1B, PPP2R2D, PPP2R3C, PPP2R5E, PPRC1, PRAG1, PRC1, PRDM15, PREP, PRIM1, PRKAA2, PRKCH, PRKCI, PRKDC, PRMT3, PRMT5, PRORP, PROSER1, PROSER2, PRPF19, PRPF4, PRPS1, PRR11, PRSS23, PRTFDC1, PRTG, PSAT1, PSIP1, PSMC3IP, PSMD12, PSMD2, PSMD3, PSMD5, PSME3, PSME4, PSMG1, PSMG3, PSPH, PSRC1, PSTPIP2, PTAR1, PTBP1, PTBP2, PTEN, PTGDS, PTP4A1, PTPRF, PTTG1, PUM3, PUS1, PUSL1, PWP2, PYCR2, QKI, QNG1, QRSL1, QSER1, QSOX2, R3HDM1, RAB12, RAB17, RAB27A, RAB31, RAB32, RAB8A, RAB8B, RABEP1, RABGEF1, RABL6, RACGAP1, RAD1, RAD23B, RAD51, RAD51AP1, RAD51C, RAD51D, RAD54B, RAD54L, RAD9A, RAE1, RAI14, RAN, RANBP1, RANBP2, RAP2B, RAPGEF2, RAPGEF6, RARS1, RASAL2, RASSF1, RASSF5, RAVER1, RBBP4, RBBP6, RBBP7, RBBP8, RBL1, RBM12, RBM14, RBM15, RBM17, RBM25, RBMS2, RBMX, RBPMS, RCAN1, RCBTB2, RCC2, RCHY1, RCL1, RCN2, RECQL4, RECQL5, RELL1, REPIN1, REPS1, RESF1, REV3L, RFC2, RFC3, RFC4, RFC5, RFT1, RFWD3, RFX6, RFXAP, RGCC, RGL1, RGS3, RHNO1, RHOD, RHOQ, RIF1, RIGI, RIOX2, RITA1, RMDN2, RMI1, RNASEH1, RNASEH2A, RNASEH2C, RNASET2, RND2, RND3, RNF10, RNF138, RNF145, RNF26, RNMT, ROBO2, RPA1, RPAP3, RPP30, RPS27L, RRAGD, RRAS2, RRM1, RRM2, RRP1B, RRP7A, RSL1D1, RTCB, RTF1, RTKN2, RTL10, RUFY2, RUNDC1, RUNX1, RYK, RYR2, S100PBP, S1PR3, SAA4, SAC3D1, SACK1A, SACK1D, SAE1, SALL1, SAMD4A, SAMD5, SAP130, SAP30, SAPCD2, SART3, SCAF11, SCAF4, SCARA3, SCARF2, SCGB1D2, SCGN, SCLY, SCML2, SCN9A, SCUBE3, SEC22C, SEC63, SEH1L, SENP1, SENP3, SENP6, SENP7, SEPHS1, SERBP1, SERPINB9, SERPINE2, SERTAD2, SF3B4, SFPQ, SFR1, SFXN4, SGK1, SGO1, SGO2, SGTA, SH3BP4, SH3RF1, SHCBP1, SHLD2, SHMT1, SHMT2, SHROOM3, SIK2, SIPA1L2, SIPA1L3, SIVA1, SKA2, SKA3, SKIDA1, SKP2, SLAIN1, SLBP, SLC11A2, SLC12A2, SLC19A3, SLC1A1, SLC1A3, SLC25A10, SLC25A11, SLC25A15, SLC25A16, SLC25A33, SLC30A8, SLC31A1, SLC35D4, SLC35E1, SLC37A1, SLC38A4, SLC39A8, SLC40A1, SLC43A1, SLC43A3, SLC44A3, SLC48A1, SLC49A4, SLC5A3, SLC5A9, SLC60A2, SLC6A6, SLC7A5, SLC7A6, SLC7A6OS, SLC7A7, SLF1, SLFN13, SLPI, SLTM, SMAD6, SMAD7, SMARCA4, SMARCA5, SMARCD3, SMC1A, SMC2, SMC3, SMC4, SMC6, SMG7, SMIM12, SMO, SMS, SMTN, SMYD4, SNAI2, SNAP23, SNAP25, SNAPC1, SNAPC4, SNCAIP, SNRNP25, SNRNP40, SNRPA1, SNRPF, SNRPN, SNTB2, SNX17, SNX2, SNX27, SNX5, SOBP, SOCS4, SOD2, SORBS2, SOX6, SP4, SPARC, SPATA33, SPATA6L, SPATS2, SPC24, SPC25, SPDL1, SPECC1, SPIN1, SPP1, SPR, SPRING1, SPSB1, SPTBN1, SRGAP1, SRM, SRP72, SRPK2, SRPRB, SRR, SRRM1, SRSF1, SRSF10, SRSF12, SRSF2, SRSF4, SRSF7, SSB, SSH2, SSR3, SSRP1, SSX2IP, ST7L, STAG1, STAT1, STEAP3, STIL, STIM2, STIP1, STK17A, STK4, STMN2, STRADB, STRBP, STRIP2, STS, STX16, STX17, STXBP4, SULT1C4, SULT2A1, SUMO1, SUPT16H, SUPT20H, SUV39H1, SUV39H2, SVIL, SVOPL, SWAP70, SYBU, SYDE1, SYMPK, SYNC, SYNCRIP, SYNE1, SYNM, SYNPO, SYS1, SYTL5, TAB3, TACC3, TAF1A, TAF3, TAF4, TAF5L, TAF9, TAGLN, TARS1, TASOR2, TASP1, TATDN2, TAX1BP3, TBC1D16, TBC1D31, TBC1D8, TBC1D9, TCEAL9, TCERG1, TCF12, TCF19, TCF3, TCHP, TCIM, TCOF1, TCP1, TCP11L1, TEAD1, TEAD4, TEDC1, TEDC2, TENT4A, TENT4B, TERB2, TERF1, TET1, TET3, TEX10, TEX15, TEX261, TEX30, TFAM, TFDP1, TFDP2, TFPI2, TGFB2, TGFBI, TGS1, THAP10, THAP11, THBS1, THBS4, THSD7A, TIA1, TICAM1, TICRR, TIMCC, TIMELESS, TIMM10, TIMM23, TIMP4, TIPIN, TK1, TLE1, TLE3, TLN1, TM7SF3, TMEM106B, TMEM106C, TMEM109, TMEM121, TMEM132A, TMEM138, TMEM160, TMEM201, TMEM237, TMEM33, TMEM47, TMEM64, TMF1, TMPO, TNFAIP2, TNFAIP3, TNFAIP8, TNFRSF11B, TNFRSF12A, TNFRSF19, TNFRSF21, TNPO1, TNPO2, TNRC6A, TNRC6B, TNS3, TOE1, TOMM34, TONSL, TOP1, TOP2A, TOP6BL, TOPBP1, TOR1AIP1, TPGS2, TPM1, TPM2, TPM4, TPX2, TRA2A, TRA2B, TRABD, TRAF2, TRAF4, TRAM2, TRIM11, TRIM23, TRIM24, TRIM37, TRIM5, TRIM6, TRIM8, TRIP13, TRIP6, TRIR, TRIT1, TRMT5, TRMT6, TRMU, TROAP, TSC22D1, TSEN15, TSLIG3B, TSN, TTC13, TTC3, TTC39C, TTC6, TTC7B, TTI1, TTK, TTLL12, TTN, TTPAL, TUBA1B, TUBA1C, TUBA4A, TUBB, TUBB3, TUBB4B, TUBB6, TUBD1, TUBE1, TUBG1, TUBGCP5, TYMS, U2AF1, U2SURP, UACA, UAP1L1, UBAC1, UBE2C, UBE2F, UBE2G1, UBE2G2, UBE2J1, UBE2T, UBE3A, UBLCP1, UBN1, UBQLN2, UBXN2A, UCHL5, UGCG, UGGT1, UHRF1, UNC119B, UNC45A, UNC5B, UNC93A, UNG, UNK, UNKL, UPF3A, UPK1B, UQCC3, URB2, USB1, USP1, USP10, USP13, USP15, USP18, USP28, USP31, USP36, USP37, USP39, USP45, USP46, USP48, UTP15, UTP18, UTP20, UTP4, UTY, VAPA, VAV3, VCL, VEZF1, VIL1, VIRMA, VOPP1, VPS37B, VPS37C, VRK2, VSNL1, VTI1A, WAC, WAPL, WASF3, WASL, WBP11, WBP4, WDHD1, WDR1, WDR27, WDR4, WDR5, WDR73, WDR77, WDR90, WSB2, WTAP, WWC1, WWC2, XPNPEP3, XPO1, XPO5, XPOT, XRCC1, XRCC5, XRN2, YARS1, YARS2, YLPM1, YPEL1, YTHDC2, YTHDF1, YTHDF2, YWHAQ, ZBED4, ZBTB2, ZBTB20, ZBTB24, ZBTB35, ZBTB43, ZC3H7B, ZCCHC2, ZCCHC7, ZDHHC6, ZFAND5, ZFC3H1, ZFHX4, ZFP36L2, ZFYVE16, ZMIZ1, ZMYM1, ZMYM2, ZMYND11, ZNF106, ZNF107, ZNF160, ZNF180, ZNF182, ZNF195, ZNF197, ZNF207, ZNF253, ZNF256, ZNF26, ZNF273, ZNF274, ZNF280B, ZNF280D, ZNF281, ZNF319, ZNF333, ZNF346, ZNF35, ZNF398, ZNF451, ZNF483, ZNF510, ZNF519, ZNF526, ZNF532, ZNF544, ZNF559, ZNF586, ZNF587, ZNF618, ZNF665, ZNF680, ZNF682, ZNF688, ZNF689, ZNF738, ZNF787, ZNF827, ZNF85, ZNF850, ZNF93, ZNRF1, ZW10, ZWILCH, ZWINT
